Paper: PMC3879215
Gene lists read by software from the paper's tables and supplementary files (Rummagene). Names were converted to human gene symbols, whatever the organism studied; row order is not kept.

Column: 1471-2253-13-32-S2.doc-0-Synonyms
Caption: More than 1**2**  Additional file 2: Table S2Gene name, synonyms of the gene name and Uniprot accession numbers used in phylogenies  Click here for file
Genes (51): ANO1, ANO10, ANO2, ANO3, ANO4, ANO5, ANO6, ANO7, ANO8, ANO9, CNGA1, CNGA2, CNGA3, CNGA4, DKK1, GRIA1, GRIA4, GRIK2, GRIN2A, GRIN2B, GRIN2C, GRIN2D, GRIN3A, GRIN3B, HCN1, HCN2, KCNH1, KCNH5, KCNH6, KCNJ12, KCNJ2, KCNJ3, KCNJ4, KCNJ5, KCNK1, KCNK10, KCNK12, KCNK13, KCNK15, KCNK16, KCNK17, KCNK18, KCNK2, KCNK3, KCNK4, KCNK5, KCNK6, KCNK9, KCNMA1, KCNT2, ORAI1
